Source: Rummagene, which extracts columns of genes from supplementary tables. Genes are given as human symbols even where the study used another organism, and not in the table's order.

Genes (22): EGLN1 FXYD5 EDAR HCLS1 SRPK2 MGMT TRAF2 PSIP1 PRKCQ IRF9 IRAK4 DFFA IRAK1 PIK3AP1 TRIM5 SH2D1A CCL11 ZBTB16 HEXIM1 PRDX1 ICA1 SH2B3
Column: 13075_2023_Article_3074.nxml--Name; 13075_2023_Article_3074.pdf-17-Name
Caption: We constructed consensus clusters of BD patients based on the 4**3**  Comparison of immune-related proteins profile between cluster 1 and cluster 2TRIM5SH2D1APIK3AP1HCLS1DFFATRAF2PRDX1PSIP1IRAK1SRPK2MGMTICA1IRF9IRAK4SH2B3CCL11EGLN1PRKCQZBTB16HEXIM1FXYD5EDAR

Genes (78): TRIM5 ITGA11 ITGB6 CLEC4G PRDX1 LILRB4 SPRY2 DCBLD2 IL12RB1 ITM2A LY75 HCLS1 DPP10 PTH1R IL6 MGMT FAM3B ZBTB16 SIT1 IRAK1 NTF4 EDAR PIK3AP1 TRAF2 IRF9 PRDX5 CLEC4D IL10 HEXIM1 ICA1 DCTN1 CLEC7A FXYD5 CKAP4 RIGI SH2D1A CLEC6A FGF2 DFFA LAMP3 PSIP1 CLEC4A AREG SRPK2 BACH1 JUN KRT19 BIRC2 IRAK4 TPSAB1 CXCL12 ITGA6 CD83 DAPP1 PPP1R9B HNMT MASP1 LAG3 CLEC4C BTN3A2 MILR1 PLXNA4 PRKCQ NCR1 IFNLR1 TRIM21 KLRD1 CD28 CCL11 EGLN1 CDSN CNTNAP2 EIF4G1 CXADR SH2B3 STC1 FCRL6 FCRL3
Column: 13075_2023_3074_MOESM13_ESM.docx-0-Unnamed_0
Caption: Behcet’s disease with and without uveitis, we compared the protein expression levels (Supplementary Table S**5**)  Additional file 13: Supplementary Table S5. Comparison of the differential expression of immune- related proteins between Behcet’s disease (BDU) with and without uveitis (BDNU)

Genes (43): KLRD1 LY75 AREG SH2D1A ITGA6 IL10 SRPK2 SPRY2 IRF9 IRAK4 IL6 EDAR HCLS1 NCR1 PRDX1 ITGB6 ICA1 DCBLD2 HNMT MGMT FCRL3 ZBTB16 IRAK1 TRAF2 HEXIM1 FAM3B NF2 MASP1 PIK3AP1 BIRC2 DAPP1 TPSAB1 EGLN1 FXYD5 SH2B3 EIF4G1 PSIP1 DFFA ITGA11 CCL11 CLEC6A PRKCQ TRIM5
Column: 13075_2023_3074_MOESM10_ESM.docx-0-name
Caption: To identify DEPs in the plasma of BD patients and HC, 9**2**  Additional file 10: Supplementary Table S2. Comparison of immune-related proteins profile between BD and HC

Paper: PMC10233985
